Gene lists read by software from the paper's tables and supplementary files (Rummagene). Names were converted to human gene symbols, whatever the organism studied; row order is not kept.

Genes (241): ABCC1, ACO1, ACSF2, ACSL1, ACSL3, ACSL4, ACSL5, ACVR1B, AGPAT3, AIFM2, AKR1C1, AKR1C3, ALB, ALOX12, ALOX12B, ALOX15, ALOX15B, ALOX5, ALOXE3, ANGPTL7, ANO6, ARRDC3, ASNS, ATF3, ATF4, ATG13, ATG16L1, ATG3, ATG4D, ATG5, ATG7, ATM, ATP6V1G2, AURKA, BAP1, BECN1, BID, BMAL1, BNIP3, BRD4, CA9, CAPG, CAV1, CBS, CD44, CDKN1A, CDKN2A, CDO1, CEBPG, CHAC1, CHMP5, CHMP6, CISD1, CISD2, CP, CS, CXCL2, CYBB, DDIT3, DDIT4, DNAJB6, DPP4, DRD4, DRD5, DUOX1, DUOX2, DUSP1, EGFR, EGLN2, EIF2AK4, EIF2S1, ELAVL1, EMC2, ENPP2, FADS2, FANCD2, FBXW7, FH, FLT3, FTH1, FTL, FTMT, G6PD, GABARAPL1, GABARAPL2, GABPB1, GCH1, GCLC, GCLM, GDF15, GLS2, GOT1, GPT2, GPX2, GPX4, GSS, HAMP, HELLS, HERPUD1, HIC1, HIF1A, HILPDA, HMGB1, HMOX1, HNF4A, HRAS, HSD17B11, HSF1, HSPA5, HSPB1, IDH1, IFNG, IL33, IL6, IREB2, ISCU, JDP2, JUN, KEAP1, KLHL24, KRAS, LAMP2, LONP1, LPCAT3, LPIN1, LURAP1L, MAFG, MAP1LC3A, MAP1LC3B, MAP1LC3C, MAP3K5, MAPK1, MAPK14, MAPK3, MAPK8, MAPK9, MIOX, MT1G, MT3, MTDH, MTOR, MUC1, MYB, NCF2, NCOA4, NF2, NFE2L2, NFS1, NGB, NNMT, NOS2, NOX1, NOX3, NOX4, NQO1, NRAS, OTUB1, OXSR1, PANX1, PCBP1, PCBP2, PCK2, PEBP1, PGD, PHKG2, PIK3CA, PLIN4, PML, PRDX1, PRDX6, PRKAA1, PRKAA2, PRNP, PROM2, PSAT1, PTGS2, RB1, RELA, RGS4, RIPK1, RPL8, RRM2, SAT1, SAT2, SCD, SCP2, SESN2, SETD1B, SIRT1, SLC11A2, SLC1A4, SLC1A5, SLC2A1, SLC2A12, SLC2A14, SLC2A3, SLC2A6, SLC2A8, SLC38A1, SLC39A14, SLC39A8, SLC3A2, SLC40A1, SLC7A11, SLC7A5, SNX4, SOCS1, SP1, SQSTM1, SRC, STAT3, STEAP3, TFAP2C, TFR2, TFRC, TGFBR1, TLR4, TMBIM4, TNFAIP3, TP53, TP63, TRIB3, TSC22D3, TUBE1, TXNIP, TXNRD1, UBC, ULK1, ULK2, VDAC2, VDAC3, VEGFA, VLDLR, WIPI1, WIPI2, XBP1, YWHAE, YY1AP1, ZEB1, ZFP36, ZNF419
Column: DataSheet_1.docx-0-Gene
Caption: from existing studies, a total of 248 overlapping FRGs were selected (Figure 2A and **Supplementary Table S1**)  Click here for additional data file

Paper: PMC8545875
